Source: Rummagene, which extracts columns of genes from supplementary tables. Genes are given as human symbols even where the study used another organism, and not in the table's order.

Genes (280): RAB40B, DDN, CDC50B, THOP1, MPZL3, R3HDM2, PNPLA5, BRCC3, TRMT6, CD27, PALM, ZNF780A, GNA11, LCTL, CSNK1G2, RNF43, PLBD2, CCR10, CCDC188, GPRIN2, SDR9C7, CDR2, ANKRD2, GNB3, DENND5B, BEX1, PARP6, RCN1, FEN1, PGBD4, VSTM5, TTC36, ANAPC7, IFIT1, NPHS1, MED31, LPCAT4, SLX9, PKD1, KLK7, PKP3, USP11, FBXW9, ARL2BP, CCNA1, MYO15A, BRI3BP, MBD2, ATP2A2, ZNF530, FGF14, METTL22, NHS, ATXN7L3B, AAGAB, ZNF829, AGAP4, GIT2, WBP11, PGAM5, SPRN, ARHGEF25, RORA, TIGD7, EPN1, DESI1, CCKBR, GGT7, ATP6V0D1, PROSER3, ANXA11, DNAAF2, NDUFAF5, CHST15, TERF2, CPNE6, ARMC7, FAM163B, RAB14, SACK1D, INO80C, EIF2AK4, KATNAL1, RTN3, FXYD6, DIAPH2, AZU1, SLC25A23, USP7, DBP, ZNF180, MAGEC3, KCNA4, KAZALD1, POLE, TMSB15A, ADNP, UBQLN2, HSDL1, ZNF57, AMIGO2, FBXO31, RIC8A, ITFG2, FGD1, NETO1, ENTPD6, NF1, ZNF675, TTC8, FANCA, ZNF48, HDIP1, POLRMT, PTGES3L, DOC2B, DOK4, IDH3A, U2AF1, SMIM10L2B, PLA2G15, PHKB, SAMM50, CHGA, PPP1R3E, CST6, THAP11, KIF5A, TAFA2, DCTN5, DUSP8, DDX10, UNKL, NUDT21, ADCY9, COQ6, ATCAY, ACTN1, RTF1, TOMM34, ST3GAL2, STRN4, PRR15L, MAP4K2, CRYM, TAMALIN, ATF7IP2, GSG1, GGA3, SLC9A5, ZSCAN1, VAT1L, FERRY3, DGCR2, CDIPT, TEX30, YJEFN3, C1QTNF4, BORCS8, VSTM2L, PNMA6A, TFAM, SLC66A2, MPHOSPH8, MARS1, FAM174B, MZT1, SLC37A4, PLEKHD1, SNAP25, ELL, MARK2, ZCCHC18, PCDH20, RAB9B, CA4, SENP3, SLC6A4, HLCS, PMEPA1, PDE4C, TRMT61A, GABRB3, TMEM255A, MBOAT7, GRK5, CHRM1, ATXN7L3, NOS2, EIF4G2, PYDC1, TGFBR3L, GRAMD1B, PACSIN2, RTN4R, CANT1, OPCML, CA10, KLHL26, PSTK, NECAB2, YBX2, ZNF597, PNPO, UBXN6, CPNE7, GABRG3, CPEB1, CORO7, AP2B1, DPY19L2, SCARB1, SAMD15, TIMM22, EXOSC1, ZNF714, RAB12, PIP4K2B, SMARCA1, LRP3, RYR1, B4GALT6, STMN3, CDADC1, FOSB, UTP4, PPP6R1, ZSCAN18, GPRASP1, FHL1, ARHGDIA, SPINT2, DBF4B, ARHGDIG, SCN2B, TLNRD1, ASB12, RTN4RL1, GTSE1, PLCB1, XKR7, KCNK4, ABTB3, ESYT1, NPAS1, EEF2K, CDKL5, SIN3B, MED26, KCNA1, ZNF470, ATP6V0C, CX3CL1, CAPN5, HRH3, TTC9B, KCNS1, LMNTD2, CCDC106, ZSCAN2, IRS2, NRGN, GLS2, BAIAP2, RAP1GAP2, CHRNA5, DYM, ARMCX1, AMER1, SSTR3, GH1, TCEAL1, SPHK2, LEO1, PIM2, ACOT8, AKAP8, MAP2K5, KCNG2, VPS33B
Column: elife-70779-fig8-data2.xlsx-Raw_enrichment_results-Unnamed_596
Caption: of the adjusted p-value of each term. See also Figure 8—source data 1 and **Figure 8—source data 2**  Enrichment results of the genes in the consensus module (colored ‘turquoise’)

Genes (281): MOAP1, ALKBH5, AP3B2, RBFA, TOMM40, JPH4, SMIM17, AMN1, PHYHIPL, HNRNPL, CELF6, TAFA5, ZNF134, CILP2, LASP1, MMP24OS, LYSMD4, TDP1, DISP2, CORO7, AFF2, KICS2, SCN4B, TMEM38A, MAGED2, ZNF585A, ZSWIM3, EXOSC6, RHEBL1, ST8SIA3, TOP1, NEURL4, KLK10, GALNT18, SNAP25, PIGT, SLC39A6, INPP5F, SF3B2, GPI, BTBD2, TMEM25, NF1, LRRC37B, PCDH19, DCAF11, NXPH4, BCAS3, NOL4, TTC36, NIP7, BEX5, MED16, ZNF592, CYP2E1, PLPPR3, RASSF7, ADAD2, MPZL3, CHST15, MGRN1, VSTM2B, GALNT16, OAT, RTN4R, OTUD5, SV2B, PTPRO, DNAJA4, JPH3, NETO2, MAP3K10, ZSCAN18, RTBDN, CNTNAP1, CATSPERZ, GPRIN2, SCN3B, HSPH1, DYRK1A, RAI2, RASL10B, MEI1, UBE2Z, ZFTA, GPRASP2, EFTUD2, MAPK6, ARHGEF25, PARVB, AAGAB, LTK, OR2C1, NCAN, ZNF554, PRKCB, PTGES3, SAMD10, PNPLA3, ARL14EP, DPH1, KCNC2, DOC2A, ELL, PKNOX2, PPM1H, DDA1, PIGQ, POLR3E, ADARB1, PRPS1, INCENP, TTLL12, ATP2A2, KIF5A, AACS, PAK1, CDIN1, KATNB1, SPIRE2, RUNDC1, ELFN2, NLK, GNAS, SH3KBP1, GPN3, HSDL1, DAB2IP, CRTC1, MEX3B, KPNA3, CSTF3, TULP2, MTMR4, TMEM186, SLC25A15, APBA2, PRDM4, PANX1, SLX4, CABLES2, MMS19, TMEM185A, P2RX5, GRB2, RCOR2, CHRNA3, CARMIL2, MORN4, MAFG, PNMA6F, KRTAP5-1, CDHR1, SPRED3, CCDC177, CLCN7, NRIP2, PTGR3, LRRC36, CELF5, HYOU1, AZU1, TLE6, SLC12A6, INHBE, RUNDC3A, ZNF470, SNN, DBH, TCEAL1, TTI1, USB1, SPATA2L, SLC7A6, SIRT3, ZSCAN5B, ASXL3, MTCL1, MOCS3, LRRC37A3, WIZ, KCNS1, NMRK2, PLD3, C15orf61, PPP2R5B, RNF41, MYO5B, ZCCHC18, ZNF267, EEF2K, SYT15, CIAPIN1, TMEM106C, DBP, GABRA5, USP5, SLC66A2, PYGB, CFAP119, ANAPC7, SYN1, SPIN2B, CBX8, MZT1, KCNA5, TCP11L1, TUBB4A, GRIN2B, KLHDC2, EDC4, CSNK1G1, VAMP1, REX1BD, PVALEF, ARHGEF7, ZNF584, PHLPP2, KLF5, BAG5, TM9SF4, UTP14A, SKOR1, TEX30, SLC22A17, ELAVL1, CDYL2, C17orf100, RTN4RL2, BRI3BP, RAB26, N4BP1, LILRB5, ZBTB25, NFE2L1, APBB1, PGAM5, SLC9A6, RRP1B, MACROD2, GRIA3, LRRC56, ZG16B, TBCD, NR4A1, KNSTRN, THYN1, ADNP2, MPHOSPH8, JPT1, HAPSTR1, BFSP1, OGFOD1, KIRREL2, C11orf87, ZC4H2, AHSA1, TMEM97, FXR2, PSPC1, ZNF493, BRSK1, RAD51AP1, RTN2, BTRC, FKRP, SPRING1, EFNB2, GAREM1, PANK1, LIN52, CLTCL1, HS3ST2, BBC3, BMP2, RPH3AL, ZNF74, TINCR, DNAJC5, CTXN1, TOM1L1
Column: elife-70779-fig8-data2.xlsx-Raw_enrichment_results-Unnamed_597
Caption: of the adjusted p-value of each term. See also Figure 8—source data 1 and **Figure 8—source data 2**  Enrichment results of the genes in the consensus module (colored ‘turquoise’)

Genes (280): PLXDC1, PLEKHD1, CD27, C17orf75, EFL1, GNB5, STT3A, PTGES3L, SARM1, LIAT1, POLR2C, GRIN2A, VMA12, NALF1, GGA3, NMT1, DLG4, NDUFA9, CDKL1, TMEM132B, SYNDIG1L, CBX4, C2CD4C, ELAVL1, ARCN1, FBXO3, TCF25, MBD2, FGF8, KLHDC4, AZU1, CSNK2A3, MAPRE2, PCBP3, CDR2, ZNF875, IDS, SEPTIN5, ZNF512B, FUT1, LRRC37B, PSPC1, ZSCAN5A, FBXO27, LMNTD2, ARIH1, DEAF1, BRD3OS, DHDH, TACC2, PDXK, LRIT2, RNASEH2B, PPP2R1A, MEAK7, GINS1, ESRRA, KIF20B, TMX4, VPS11, MARCHF9, ELK1, REX1BD, IL11, RBFA, GGNBP2, MED6, CORO1C, HOMER3, QTGAL, CALM1, PMM2, FHOD3, ACAD8, ZC3H7A, PIP4K2C, IFFO1, TLCD3B, MAST1, MARS1, SLC25A14, IFITM10, ZNF835, PCSK2, PPM1E, PARD6A, PTPRT, ADAMTS10, RHNO1, RYR1, TCEA2, RAB40C, XPOT, CERS3, RAB9B, LHX6, TMSB15A, USB1, GID8, ZCCHC18, SLC32A1, XIAP, MPPED1, ISM1, DNAJC24, FBXL19, PI4K2A, TNK1, PTCHD1, GTPBP3, TBC1D8B, CRABP1, ZNF154, EFNB3, PTPN20, ZNF821, HOMER2, H4C16, DDX28, OTUB1, MAP1S, FLRT2, EFNB2, TMEM25, ERVK3-1, CAMKK1, ANAPC7, C20orf203, SCN2B, NECAB2, ARL4D, CACNG5, NUP50, SKA3, KRT86, TEX29, SREBF2, BAHD1, CDIN1, CDCA5, PDXP, B4GALNT1, TTC36, ATP2B3, JPH4, WSCD2, NKX1-2, TNFSF9, TGM1, MEIS3, TUBA1B, TLE5, ALPK3, HLF, DNASE1L1, MIEF2, NRGN, DNAJA3, KLF5, INSM1, PHOSPHO1, MED16, ZKSCAN2, RASGRF1, HIPK4, CDKL5, MAPK8IP3, ARHGAP20, FSCN2, PDCD2L, GALR3, AQP11, UNC79, EARS2, NEDD4L, ALG12, B3GLCT, ANKLE2, GP6, ADCY9, KBTBD6, COL2A1, CLPTM1, ZNF208, NOL4, ENTREP2, PKP3, TDRD9, GPRASP3, ST8SIA2, PLEKHA5, SAFB, ZXDB, SYNE4, FLYWCH1, MYADML2, MEIOC, GPN3, RPAP1, ADAD2, C15orf61, EXOSC6, PCP4, PRMT7, CSTF2, PACS1, R3HDM4, TRIM3, MRLN, MMP24, GLYR1, AR, ZBTB7A, YJEFN3, PBX4, CLP1, CTSA, TRPC5, BICD1, USP51, MMP15, AKAP5, C19orf12, UCHL3, DPY19L2, SPIRE2, TMEM59L, HSD11B2, VAPA, OAT, AP1M1, ALKBH6, ZNF57, FGF13, AARS1, FAM216A, PEG3, ZNF324, TTC9B, MEIS2, ENO2, PIF1, EDN3, CCDC120, AP3D1, METTL2A, SPINDOC, OPA3, GABRG3, AACS, DNMT3B, ANKRD2, ZNF174, DHRS2, CASKIN1, ARL2BP, GPR83, INTS5, CS, GTSE1, OSBPL8, RNFT2, CENPN, MATK, PRIM1, CSTF3, SYCE1, INHBC, GALR1, SGSM2, ATP9A, MAP2K5, WFDC2, SCARF2, CDH22, SYT15, ASXL3, CBLN1, TP53TG3D, EVPL
Column: elife-70779-fig8-data2.xlsx-Raw_enrichment_results-Unnamed_598
Caption: of the adjusted p-value of each term. See also Figure 8—source data 1 and **Figure 8—source data 2**  Enrichment results of the genes in the consensus module (colored ‘turquoise’)

Genes (280): H2AJ, GLB1L3, SLC37A1, PSMD11, FAM174B, HAPSTR1, KBTBD7, PPFIA3, PJA1, MC1R, PSMD7, DBF4B, PEG3, SESN3, PANX2, SHC2, RABGGTA, KCTD14, TTC7B, PAK5, MNT, HNRNPL, NAB2, MARS1, ZNF528, MARK2, PLEKHA1, SPTB, MAPK3, PDK3, UBE3B, NPM3, MAP2K5, ZNF91, CCNP, VAMP1, NTRK3, TPTE2, GATD3, ZNF30, SRSF6, INO80C, RHBDL1, ZNF597, MPZL3, HS3ST2, NAPG, LRRC56, ARFIP2, INTS6, GLCE, RUNDC1, SIK2, THAP11, LRFN1, TMEM25, KIF5A, HEATR3, ZNF77, YBX2, DUSP3, CDIP1, ST3GAL2, EPS15L1, CCDC6, ZNF559-ZNF177, GEMIN7, CCSER2, VPS35, VPS39, ZSCAN1, SLC38A8, FAM216A, ZNF749, CMAS, RAD51, JSRP1, ZFR2, KCNQ2, MEAK7, ZNF529, GALC, LMO7, CAMSAP3, MINAR1, RBM18, TLK2, CDH22, XPOT, NAGPA, DPAGT1, MYCBP2, FRY, SLC8A2, DDX6, ZNF569, SOX1, KRT8, TIMM8A, CLSTN3, TTC9, TCEAL1, RTL8C, OTUB2, TM6SF1, KLHL22, UBE2S, RIC8A, ZBTB45, MTFMT, TM2D3, KREMEN2, ZNF93, NEDD4L, CACNG4, ANKRD54, ATP6V0D1, RPS6KA4, GNS, CCDC177, SYT15B, MORN4, TSPAN9, TMEM59L, GSPT1, UBFD1, HTR2C, SEPTIN3, ATF7IP2, GNA11, NLGN2, ABRAXAS2, CTU2, PRPH, CACNB1, SYT1, ZFP64, MLST8, TMEM132C, LBHD1, USP47, CELF4, RNF128, ATP6AP1, GPRASP1, ZNF317, DLGAP4, P2RX6, HCN4, NALF2, SUGP2, PKNOX2, SARM1, ZNF630, RHOT1, SLC39A6, SGSH, CX3CL1, KCNA1, NANP, MYO5A, UNC13A, ACRV1, LSM14B, SULF2, PPP1R16B, ACBD4, SMPD3, MACROD2, MMP15, ESRP2, CMIP, QPCTL, SHISAL1, CCDC32, PDZD4, AFF2, ZNF582, CLIP3, CREB3L3, SSBP4, LOC102724594, NECAB3, RBBP9, ARCN1, RASSF7, RCN1, ARVCF, FHOD3, DCAF12L2, ZNF587B, NAPB, KISS1R, SPTBN4, ZSCAN22, LTBP2, SYP, SART3, CTSD, PIANP, RDH13, HRK, ATP2A3, HTR7, ASB8, NSMCE3, WDR5, ARHGDIA, LONP1, TVP23B, VPS51, OPRL1, ANKRD34C, FBXO3, UBQLN2, KLC2, RPGRIP1L, SH3KBP1, ATL1, CYGB, GRP, ZDHHC5, RTL9, ZNF335, ADNP2, ARHGEF25, KIAA0513, KATNB1, GRB2, RAB9B, PPTC7, PTPN20, CCNE1, MADCAM1, NOTUM, FGF9, GTSE1, GCAT, LHB, R3HDM4, CYP27B1, RASGRF1, TSC22D3, NXPH3, YARS2, AVPI1, CALR, NKX1-2, KLHL26, TMEM185A, GPN3, SPRED1, ENTREP2, CAPRIN1, CPEB1, MAP1LC3A, AGAP2, AMER1, LIG4, STIP1, CFAP20, SPRYD4, EPB41L3, STX1B, VPS53, DHRS11, SKA3, KCNG2, MMD, COL6A1, CARMIL3, HS3ST4, NALF1, TRIM37, ALOX12B, ASPG, CERK, FAHD1, EPS8L2, CORO7
Column: elife-70779-fig8-data2.xlsx-Raw_enrichment_results-Unnamed_599
Caption: of the adjusted p-value of each term. See also Figure 8—source data 1 and **Figure 8—source data 2**  Enrichment results of the genes in the consensus module (colored ‘turquoise’)

Genes (281): ZNF562, ZMYM3, EIF1AX, GLS2, KCNB1, MARK4, ARHGDIG, ARL4D, MAP1S, SNCG, PATE2, EGLN2, ARK2C, ANKEF1, ZNF106, NOP9, USP31, LINGO3, ZSCAN18, HTR2C, FGF9, PI4KA, OTUB1, TNK1, ARNT2, GNAO1, CDH22, GLA, PCSK2, FTO, SYNDIG1, ZNF430, EVPL, NIN, SKOR1, XKR7, CACNG1, ZCCHC18, TIMM10B, ARPP19, MAP3K9, SPATS2, MAFG, SEC23B, C2CD4C, ANKRD24, GLG1, KCNIP2, MPPE1, SLC26A11, SCAF1, TMEM179, IRS2, MATK, PPTC7, ZNF28, MMP21, DNAJA3, CPAP, HIPK4, KIAA0513, DMWD, TMEM200C, UBE2G1, CDK5R1, CHRNA7, TAFA5, GGT7, GPR162, DET1, CFAP410, CPNE6, IFT38, SLC9A6, DUSP14, CPEB3, SBF1, EID2B, KL, PAK3, KCNK4, DOK5, PDCD7, EEF1A2, LMNTD2, MAP1LC3A, TMED3, OBI1, PKNOX1, TMEM191C, RAB9B, DUS1L, ACYP1, PIP4K2C, MLLT1, GATD1, MARCHF9, RAD23A, THRSP, BTBD18, CD276, POLR2E, FDXACB1, F7, SPOP, PNMA3, PSPC1, TTC36, EPS8L1, DEAF1, METTL1, ZNF365, CD99L2, PIN1, UPK2, GLB1L2, NDRG3, CFAP119, WIF1, KISS1R, ATCAY, SMARCA1, NRSN2, KRT18, CUX2, CSNK2A2, FRMPD3, GRP, RBM11, SLC16A8, CDT1, FAM24B, RAP1GAP2, AR, DDX6, CYB561, ELL, L3MBTL1, HEXIM1, ZNF132, SYNGR3, ALPK3, TNFRSF11A, GCHFR, EARS2, DCTN5, GLT1D1, PLA2G15, FBXW8, WBP11, C16orf95, ZNF66, TBC1D22A, GLCE, CFAP20, PTPRT, SLC39A6, C2CD2L, KIF5A, RAD51, RTL6, HCN2, DKK3, ARMC6, KCNA5, PIANP, MXRA7, BICDL2, DMKN, CORO1C, ZFP28, TESC, RPS6KA5, ATP7B, GOLGA8H, MGRN1, SLC25A42, PGP, ZNF628, SULF2, LRRN4CL, ZFP90, CNTN5, ZFYVE27, ZNF668, ANKRD54, POLR2A, DNASE1L1, USB1, LRRC49, NXPH4, NECAB2, TSHZ3, SHISA9, SACK1G, NRXN2, HES7, GNS, RABGAP1, SS18L1, FBXL16, TANGO2, ZNF570, P2RX5, ARK2N, GRIN2A, LYSMD4, PKP2, AP3B2, SIRT3, KPTN, TLE6, GPX2, FAM216A, ZNF675, ATP2A2, GSG1L, GEMIN4, FTSJ1, GPRASP2, ZNF382, PCNT, ZNF814, SMG8, LIN7A, FBXO27, ALG1, AMER1, TSLIG3B, GALR2, TCF20, FGF22, GDI1, HSDL1, HOMER3, TSPOAP1, MAPK8, CALB2, STAC2, EDC4, RCOR2, RHBDL3, SLC8A3, PPP4R4, HYLS1, ORC6, ZNF749, TUBB3, PDHX, ZNHIT2, PI4K2A, CIAPIN1, MPP2, ABRAXAS2, MOCOS, UNC119, SLC2A14, ZIK1, SYT15B, ST8SIA1, ZNF829, COL5A1, CLEC4G, CLEC16A, TCP11L1, CCDC184, DGKH, PRMT8, CNIH2, PARD6A, PHLDA2, RPH3AL, IL34, LIN7B, CAPRIN1, TTC8, CACNA1F, MED26, ADAM11, KLHL13, XK
Column: elife-70779-fig8-data2.xlsx-Raw_enrichment_results-Unnamed_600
Caption: of the adjusted p-value of each term. See also Figure 8—source data 1 and **Figure 8—source data 2**  Enrichment results of the genes in the consensus module (colored ‘turquoise’)

Genes (283): LSM12, GGT7, TBC1D30, GNG7, ZFP91, TMEM132D, VSTM2B, DCAF4, PSPN, ACE, CDH7, SHD, PTPRO, ALDOC, ZNF582, KIF21A, TGFBR3L, EGR2, LRRC57, GFOD2, RHOV, ZNF681, MMP21, CDH3, GPR68, FBXO31, TMEM132E, TRIB3, B9D2, ADAD2, UBE2L3, CARS1, TUNAR, EARS2, POLRMT, CAPN1, ZNF551, GABRQ, ZNRF1, STXBP6, MRTFB, RASSF7, ALG8, SYT5, PPP1R3F, KCNMB4, SHFL, TTLL1, ARMCX1, HECTD4, CBARP, USP25, OTUB1, CLEC16A, GDAP1L1, ZW10, CHRNA7, CNKSR2, ADAM12, CSNK2A2, FBXL20, CUX2, HOMER2, RTN4R, ESRRB, AVPI1, CBLN4, MGRN1, RASGRP1, FHOD3, MOCOS, HEXIM2, IL17RA, TP53RK, KPNA2, NAPA, B4GALNT1, VAMP2, ATP23, METTL1, SOCS7, TRIM72, NLGN2, BSCL2, MMP15, CSTF3, ZFR2, SLC24A3, TRPC5, ZNF585A, C19orf73, MYZAP, CD27, ENTPD6, RNF43, HINFP, ERCC2, DDX28, MINAR1, FBXL19, ATP2A3, NMT1, PSMC1, DYNLT3, RASGRP2, ZNF567, SNAP25, NMRK2, KIF11, PSMD13, GCHFR, MAPK8, TMEM25, SPNS2, GPN3, CERS3, PNMA6F, ZSCAN1, ZNF324B, PIP4K2C, PTGIS, ARHGEF25, PRMT1, VSTM2L, EIF3L, TAFA5, DCAF11, ENOX1, SPTBN4, ULK3, EBP, MAB21L1, GDPGP1, SFRP5, ST8SIA5, MICAL2, GLYR1, ZNF772, PIN1, USP22, KCNJ4, EPS8L2, NONO, DUSP3, STRBP, FBXO21, NDFIP2, NCAN, CEMIP, TRPC6, SCG5, PTPRM, LRFN1, LIAT1, TTC9, PJA1, ERCC6, TMEM38A, REX1BD, PDHX, GINS3, VAC14, NRIP1, B4GAT1, ASB12, FLRT1, ATP8A2, ZNF470, SLX4, R3HDM2, GPRASP3, RNPS1, PSMC4, GSE1, TRPM2, GNG13, RNF157, RPH3AL, UBFD1, ENDOV, JMJD6, OR1F1, MAPK8IP2, PTGES3, ARMH3, CEP170B, SLITRK1, HYLS1, C2CD5, HRH3, FJX1, ZSWIM9, KLLN, SBK1, NOTUM, DCUN1D2, SPRYD3, DPF1, UBE3B, ZNF430, SHC2, ZNF778, THAP10, TESC, HAPSTR1, OCRL, CSNK1D, KCNB1, CCND2, FAM117A, PRPS1, SLC7A6, PIGS, KIF23, UPK2, STMN3, NACC1, PALM, SUGP2, PRKCB, POLR2C, AFG3L2, B3GAT1, U2AF1, SACS, SLC38A8, PTMS, KANSL2, TOX2, TLE5, PPTC7, FHL1, RAB15, ZNF468, ZNF821, NUP50, TRIM9, RADX, GPR176, UBL4A, RMI2, ZNF215, C17orf75, LONP2, CES5A, BFSP1, NTRK3, SKA3, ALG12, ANKRD27, OLFM1, UPK1A, C10orf88, SLC2A3, POLR2E, KIF3B, GNB3, HYOU1, WDR44, ESRRA, SERPIND1, ALG11, HAPLN4, NTHL1, P2RX5, GDPD1, SENP3, GSS, CEND1, ARNT2, AMFR, PIK3R2, PRPF40B, SLC6A15, TIMM22, ARHGEF7, HACD3, MYPOP, TNFRSF11A, DDX25, PGAP6, ZCCHC12, KAT7
Column: elife-70779-fig8-data2.xlsx-Raw_enrichment_results-Unnamed_601
Caption: of the adjusted p-value of each term. See also Figure 8—source data 1 and **Figure 8—source data 2**  Enrichment results of the genes in the consensus module (colored ‘turquoise’)

Genes (281): TEX29, C11orf71, PDE4C, FBXO21, SNAPC2, TSC22D3, PRPSAP1, NAGPA, CELF4, ADAM12, SLC16A7, KLHL13, RAC3, PPFIA3, PGAP3, RNF6, PSMD7, FXR2, MMP24, NDRG4, USP5, SLC12A6, HPS6, DET1, VPS18, ZNF814, LRRC49, TRAP1, TIGAR, SLITRK5, UBFD1, UQCC1, TMEM121B, CAMKK1, MOV10L1, RHOV, MFSD11, GMPR2, JPH3, PFAS, MCAT, MPP2, APC2, FMN1, POLRMT, PTPRR, LRRC4C, FAM222B, ZNF726, GPHN, MEAK7, ZKSCAN2, FBXO31, VPS11, SPINT2, OGDHL, CSNK2A1, TMX3, ZNF554, DLG3, MARCHF9, GNAO1, MAP3K9, CITED1, SULF2, IGFBP6, TMEM185A, ESRP2, PAK3, ATP23, FGF22, USP35, ZC4H2, MAP2K1, LTBP4, ARHGEF25, SUMO3, GLYR1, NR2E3, SOHLH1, ZNF821, ZSCAN18, EIF3C, LIPG, DENND1A, ARMC6, SLC25A22, C19orf12, UTP14C, CPNE7, SLC29A2, IQSEC3, GNA11, DKC1, INSM1, ABCG4, TGM1, BCAT1, ALDOC, GPC3, TSPAN19, RAB40B, SMPX, MMP17, ZFYVE1, EXOC6, CEMIP, STIM1, CCDC88C, AP2A1, SMPD3, SNAP29, ZCCHC12, RIC3, ZNF549, CDK5R1, ZNF569, RRP1B, ZSWIM9, RIMS4, NRXN2, ZNF174, PEG3, EFNA2, GOLGA7B, ZFYVE27, FJX1, RORA, GNG2, PKP3, GIT2, NRBF2, ZBTB7A, PSTK, NOS1, VPS53, POLR2A, GPR162, UBE2G1, ARNT2, GRIK5, TIGD3, TTC9C, N4BP1, DCLK1, ZCCHC3, C14orf132, USP25, ASB7, EPOP, FSD1, KAT7, HAUS2, ANGPTL6, VAMP1, RAB12, CFAP20, ZNF830, MYBBP1A, PRIM1, RAB11FIP3, PARN, SERP2, IRF2BPL, MAP3K14, DNMT3B, G6PC3, ARSG, SLC37A4, SEC23B, NOVA2, TMEM143, ARL2BP, ARSL, RPP25, ZNF493, NPTX1, DEAF1, TCEAL1, TASP1, PNMA6F, PLEKHA5, TDRD12, ARMCX3, RPH3A, YPEL1, HEXIM1, COCH, CLTC, TM6SF2, SHFL, TLNRD1, ATCAY, GLCE, EPN1, G6PD, ATP2B3, WIF1, ZNF667, CRK, CACNA1H, CERK, FOXJ2, MBTPS1, ZNF331, CILP2, LIAT1, CPAP, SLC32A1, BMAL1, TIMM50, MAP4K2, KCNH6, SLC25A23, LRRK2, BTBD1, GRIK1, GAS6, EIF2AK4, DCTN5, CACNB3, STIP1, GDAP1L1, IFIT1, OCEL1, CDH8, CABLES2, FBXO3, CCDC86, STX1B, B4GALT5, CUX2, RTN2, PRC1, AURKA, KATNB1, ZFP1, IER2, AHNAK2, GRIN2A, TMEM59L, ZNF780B, MARS1, SEH1L, PYDC1, RIMBP2, ITGA3, ZNF324, CEP126, FGF9, MISP, CDON, GATD1, HCN2, KIRREL2, CTIF, FAM216A, NANP, CASK, PGRMC1, PCSK1N, CHTF8, KCNJ12, NPTXR, USP27X, FAIM2, ERCC6, ABCA3, ARCN1, MTMR4, DNAJC5, HECTD4, CALM1, SNN, SLC16A8, PKD1, RMI2, INSYN2A, PABPC1L2B, THAP11, SCARF2
Column: elife-70779-fig8-data2.xlsx-Raw_enrichment_results-Unnamed_602
Caption: of the adjusted p-value of each term. See also Figure 8—source data 1 and **Figure 8—source data 2**  Enrichment results of the genes in the consensus module (colored ‘turquoise’)

Genes (279): TTLL12, POLRMT, ZNF512B, LRRTM3, PAK3, WDR44, NOS1, ARMCX2, CDH3, RRM1, ENO2, RAB40C, ULK1, CEND1, KLHL26, INSYN2A, VPS18, KRAS, SCAMP5, RPUSD4, PARG, CADM1, SELENOV, ZNF304, SDR9C7, ITGA3, STRN3, NKRF, ADCY9, BAIAP2, OGDHL, PLK5, CCNE1, ALG1, PANX2, UBE2O, RALBP1, NPAS4, BRAP, SPRED3, RIOX1, CHST15, KCNK4, EFNB3, SEPTIN6, CEMIP, MACROD2, CAPRIN1, FAAP24, DPAGT1, EDC4, KIF5A, PHF20, BABAM1, TOX3, CBX6, ANKRD24, SLC35A2, PDXK, EPS8L2, IKBKG, ZSWIM4, YEATS4, AAGAB, KIF23, DTX1, TMEM143, SYT4, CDH8, LPCAT4, PTRH2, SCN4A, KITLG, SIAH3, HS6ST3, SLX9, ZNF780A, PRMT1, SPATA2, PWWP3A, PDZD4, JAG2, DUS1L, LRRC56, PBX4, SIPA1L3, ATP2A3, CTU2, FGF22, CKAP2, FAM90A1, ACOT8, AMFR, GABRQ, B4GALNT1, ZMYM3, DHRS13, TMEM62, RANGRF, TMEM223, BEAN1, SNN, MMP17, PABPC1L2B, CYP26A1, ATF5, USB1, SLC9A7, TLN2, GSKIP, NPTXR, MAPK1, PIP4K2B, BUB1B, CELF5, MBD1, THAP10, PPTC7, TXNDC11, API5, SENP8, LRRC4C, SV2B, AR, PIN1, KATNB1, PGS1, CHP2, SOX1, JPH3, KCNB1, LIG3, ERC1, NOMO1, VPS11, EIF2S3, CBLN2, CYP27B1, HSDL1, SLC16A7, PRPF19, UTP4, ZSCAN1, HOMER3, DDX6, HPRT1, ZNF57, CYGB, PRKCB, PDK2, ZNF470, MESP1, USP10, PPP2R5B, CNNM1, GEMIN4, PPRC1, DEDD2, TVP23A, CCNF, ATP8A2, ZNF597, TXNDC16, NUMBL, PTPRE, MYBBP1A, SOHLH2, CLIP3, NOS2, GSG1L, MYO5B, CRHR1, CNTN1, MAZ, RMC1, P3H3, CSNK2A2, RBM12, CRB3, FAM222B, ZNF416, AP2A2, INSM1, RND1, RABGGTA, VAT1L, RAB26, CLCN5, ZNF91, SLC25A42, CSTF1, SMIM17, MYG1, ARK2N, RACGAP1, PPM1H, C19orf12, XKR7, TM6SF1, HROB, MSL1, STARD5, NARS2, GLG1, TAFA5, TTC7B, CMAS, PRMT7, G6PC3, LHX2, NRSN2, PLPPR3, P2RX6, PSMD7, ALOX15, SYNDIG1, SLC25A45, CDK8, MYADM, SLC43A2, RASGRP2, NCAM2, CD226, KCNT1, ATP2B3, FANCA, DZIP1, TRIP11, PANK1, CHAMP1, HUNK, VPS53, HEXIM2, SFRP5, QTGAL, RNF26, KCNK15, BTBD10, PEX26, SHD, SYNGR4, ARSF, PPP1R16B, GID8, COG1, DMWD, APC2, TM2D3, PABPC1L2A, NAGPA, TMEM132E, YJEFN3, TPSB2, BCAS4, SRXN1, HYOU1, ATP2A2, FERRY3, MPP1, ERVK3-1, CIPC, SLC5A2, ZNF668, NECAB3, SMG8, LMO1, SENP3, BIRC2, TMEM229B, ACSL4, MPND, KSR2, PPP5C, SIPA1L1, TRPC5, ICAM5, TRHDE, CHAC1, PALM
Column: elife-70779-fig8-data2.xlsx-Raw_enrichment_results-Unnamed_603
Caption: of the adjusted p-value of each term. See also Figure 8—source data 1 and **Figure 8—source data 2**  Enrichment results of the genes in the consensus module (colored ‘turquoise’)

Genes (281): TERF2, WDR74, ATP2B3, PDZD4, PDHX, SENP8, ALOX15, PNPLA5, UPK2, ZSWIM3, CHAC1, SEZ6, ZNF14, PHF20, CUX2, TMEM255A, MBD1, CDCA5, NUDT4, STXBP6, CASKIN1, CAMSAP1, GLG1, RGS9, OAT, COPB1, PYDC1, C15orf61, ARHGDIG, FXR2, CLEC16A, BFSP1, URB1, FLOT2, FSD1, PLK5, CHP1, FKBP11, CTU2, ARK2N, ELOVL3, CDT1, GDPD1, ATOH7, PIM2, ZNF675, F7, PELI3, PLCXD1, SAMD10, TIMP2, UBE2I, PLPPR3, GATD3, PARP2, RGS6, TRIM66, HDHD2, MXRA7, MMP15, MAP1LC3A, GEMIN4, ALG1, TM7SF3, ZNRF1, KSR2, MISP, ACOT4, VPS11, ZPR1, ARMC6, CRTC1, ST8SIA1, SLC25A22, SUGT1, GINS3, ZNF473, PUS1, SHD, CMTM4, PDE4A, SPIRE2, FBXO22, WASHC2A, AP2A1, GDPGP1, SMIM17, DPY19L2, RIMS4, SHFL, MUC6, SPPL2C, SACK1D, SBK1, PPM1F, MAP3K10, ADAD2, DENND6B, EGLN2, PARG, KIF20B, VAPA, ZMYM3, ASIC1, CCNA1, AGAP2, SARM1, RAB9B, CYGB, API5, PIP4K2C, FASN, DDX28, ST8SIA2, RHBDL1, LANCL3, GNAS, ZSCAN29, PCBP3, CDIN1, VN1R1, TMEM191B, TLNRD1, DPAGT1, TMUB2, RAD51AP1, HTR2A, RSL1D1, SCRT2, BCAS4, NHSL2, GPN3, CILP2, RBP4, HSD17B12, REXO1, B4GALNT1, MYPOP, BEX5, ZFP90, AZU1, MINK1, SEPTIN6, TLE6, SCYL1, PRKCG, MATK, DDX54, DNAJA3, SCAI, PALM3, DKC1, USB1, PDXDC1, KIAA0513, BTBD6, TAC3, FGF22, GOLGA7B, ACTN1, KRABD5, ZNF749, PRKCB, EBF3, L1CAM, HECTD4, ALOX12B, SKA1, RTTN, GJD2, ZNF134, TRPC5, HTR2C, RPA1, OXGR1, NETO1, WASF3, WSB2, ZNF526, AP4S1, TUBB4A, TMEM132A, PPM1H, RAPGEFL1, APMAP, NR2E3, PVALEF, HROB, ERVK3-1, GPR137C, RAB37, RPS6KA5, NKRF, PARP6, CHRNA4, ABHD8, CACNG3, RBP5, HAS3, ZSCAN2, TIRAP, SRPRA, USP2, MEX3B, TPM1, CA4, RAD51D, MAP3K14, TENM4, ATXN7L3B, ZNF584, KCNMB4, GNB3, ZGLP1, CEND1, WNT5B, DPF1, UBE2G1, NUDT21, TTC39C, UBXN6, CALCOCO1, FHIP1B, GGNBP2, WDR88, ZDHHC22, NEXMIF, SYNGR4, DYRK1B, PNMA8C, MAP4K2, PANX2, ZCCHC12, LMNTD2, ZNF382, TEDC2, HNRNPL, LGMN, RNF6, PYGB, BORCS8, APP, GLOD4, USP7, TSHZ3, NUDT11, AKAIN1, ADNP, BCL11B, CDK16, PDK2, PDGFD, RPGRIP1L, PTGIS, PTPRE, METTL1, IFT38, C2CD2L, PABIR2, RAB39B, ULK1, PRRT2, LASP1, BEAN1, NLGN4X, NDEL1, DLGAP4, GRIN2D, M6PR, TM9SF4, CDYL2, SLC7A4, CBX7, PPHLN1, CATSPERZ, CDK8, SAMD14, GOT1, TRIB3, PABPC1L2A, CBX6
Column: elife-70779-fig8-data2.xlsx-Raw_enrichment_results-Unnamed_604
Caption: of the adjusted p-value of each term. See also Figure 8—source data 1 and **Figure 8—source data 2**  Enrichment results of the genes in the consensus module (colored ‘turquoise’)

Genes (275): CSNK1D, CTIF, TLE5, ZFR2, NKRF, ANKRD42, ZNF93, NKX1-2, TDRD12, PNMA1, RASSF7, CSNK2A1, MAP2K5, KLF16, GOT2, CHP1, TMEM250, GSE1, RUSF1, SENP8, HSPA5, KCNC2, CDIPT, WNT10B, ABCA3, PLPPR3, SLC37A4, COCH, CPEB1, GSPT1, SPRED1, ZNRF1, DGCR2, TCERG1L, TEDC1, CHIC1, PLD3, RTF1, GPR12, BLCAP, CDK8, EIF3C, NAPG, ZNF584, NRSN2, GPR68, OPRL1, RAB11FIP3, ARHGEF25, MEIS2, KNSTRN, CBX5, CYP2A6, NUDT15, FAM174B, CCKBR, TMEM63C, RHOXF1, INSM2, SNX32, LGI1, CDIP1, OGFOD1, PBX4, NOVA1, TOLLIP, EPB41L1, GNPNAT1, USP5, PUS1, ESRRA, GNAZ, ESRP2, PTGR3, MMP15, GGN, CA12, DNASE1L1, ATXN7L3, MAPK8IP2, ZKSCAN2, ZFP1, XK, APPBP2, MRM3, THY1, DPP3, GRIN2A, NRIP3, NOVA2, NLRC3, RTN4RL1, ZNF592, KIRREL3, BORCS8, ENTPD6, CRHR1, CDKN2D, CATSPERG, TCF25, GLOD4, CHUK, MED16, EDN3, KIF3B, C2CD5, NONO, PSMC4, KLHL33, MAGEE1, CD6, TMEM266, BEX1, TANGO6, ADNP, DCC, CSNK1G2, FXYD2, ANKRD27, MED21, CENPN, UPF3B, REXO1, CELF6, EFNB3, BRAP, HES7, SYNJ1, PPP1R9B, VPS51, KICS2, FBXL14, NTN4, HOMER3, EPB41L3, KCNQ2, TMEM191C, ZNF829, SEZ6, FAABTP, PRKACA, PARP6, DISP2, CANT1, ZNF549, WDR24, ZNF304, SMIM10L2B, RADX, TBC1D24, METTL22, CA7, CMTM4, USP10, TOP1, OTUD5, YWHAB, CBFA2T3, ASAH2, BAIAP3, MOAP1, CFAP20, YPEL1, KCNG1, CD82, GIT1, AP2A2, ARHGDIA, CTSA, ZNF267, RASL10B, ZNF774, FTO, NDUFA9, KCTD1, DCAF4, GBF1, PAFAH1B3, WIPF2, FDX2, PNPLA3, SLC25A15, MYH10, FBXO27, JMJD6, TUBGCP4, HINFP, RITA1, CHTF8, PLXDC1, ZNF41, SBF1, KCTD2, DHX40, RMI2, WASHC2A, SYNGR1, PRICKLE1, FOXRED1, SPNS2, WASF3, GALNT16, CLSTN3, POLR3F, GABARAPL1, ATP23, MSL3, C17orf107, MARCHF9, SEMA6B, PPP2R5B, RTL5, EXOSC6, FSD1, MAPT, RTN3, TNFSF9, CYTH2, KCNC3, XKR7, EBF3, SLC25A16, CACNG5, HTR7, TSPYL2, ZNF324B, TMEM74B, FJX1, MBOAT7, ASB16, MPP1, ADAMTS5, RAP2A, PGRMC1, DTX1, C2CD2L, GALNT9, LRP3, FAM216A, GGT7, STARD5, B4GALT5, GRIA4, ZNF551, ARK2C, PNMA8B, RRN3, CBX7, NAB2, CFAP410, RFC5, COL6A1, CBLN2, HTR2C, SMARCD1, C1GALT1C1, DPAGT1, NCAN, TINCR, CYP46A1, ACACA, TAOK3, PALM, CDT1, CNNM1, CALCA, GLTPD2, AZU1, DCUN1D2, EFL1, ARSL, HSD17B12, DDA1, ZNF726, OLFM4
Column: elife-70779-fig8-data2.xlsx-Raw_enrichment_results-Unnamed_605
Caption: of the adjusted p-value of each term. See also Figure 8—source data 1 and **Figure 8—source data 2**  Enrichment results of the genes in the consensus module (colored ‘turquoise’)

Genes (277): TMEM186, ST8SIA3, USP12, OSBPL8, MCOLN1, PIP4P1, MSANTD4, FXYD7, POLR2E, SLC16A7, TRPM2, UTP4, ZNF324, DDX21, CHD3, TIMM22, MGAT3, ASAH2, ALPK3, SYT3, SHISA9, PLBD2, FXYD6, ZNF546, ARL17A, CLTCL1, RCVRN, GRIK4, SRXN1, ADGRL1, ST8SIA5, SEC16A, MRM1, HS3ST4, AMDHD1, AP3B2, CALM3, EFCAB5, GNAL, UBE2L3, ARIH1, TM9SF4, SEZ6L2, RRAD, TIRAP, SYNGR1, R3HDM4, CSNK1G2, HECTD4, ZNF671, IPO5, SPATA2, VPS35, HAPLN4, DDX54, XYLT2, ZNF778, MAFG, DYM, SULT2B1, CDCA5, NMRK2, AHSA1, MAPKAP1, DDX3Y, PPTC7, ASAH2B, MFSD11, TMEM255A, CDH2, SPTBN4, MINK1, ATF7IP2, SYN1, GPATCH1, NNAT, TSLIG3B, TRHDE, MRM3, FOXK2, NXPH4, ZDHHC24, ATP6AP1, ZCCHC12, ZNF626, ZNF569, RIOX1, UNC119, RPS6KA4, CDH8, TM6SF2, UNC45A, XIAP, RWDD2B, GNA11, GOT1, ZNF772, LETMD1, BCAS3, KIAA0513, VWCE, SPRED1, AARS1, ZFTA, TIPE1, MC1R, FBXL16, SLC35G1, SEPTIN6, CPEB1, CAMTA2, ZNHIT2, DNAJC28, POLE, ZNF14, TRIB3, PEAK1, PTPRT, SKOR1, HERC1, CLTC, GPR12, FAAP24, CITED1, KLHL1, DPH1, SUGP2, PDE4A, ZNF335, PPP2R2D, ATP1A3, LRTM2, MEGF8, MOCS3, KIF11, IGFL4, ASB2, DLGAP4, PGK1, SELENOV, SMIM10L2A, FNDC3A, ENO2, HINFP, CASK, ITPKA, ATP9A, GDI1, FGD1, SPRED3, RNF26, BOLA2, PRPS2, FTCD, BCR, MYBBP1A, BCAT1, ARL2BP, EEF1A2, DLG2, LILRB5, PRPS1, LOC102724594, KRABD5, CCNF, CBX8, MAP1S, ABRAXAS2, BRSK2, WASF3, FAM161B, MPND, WSB2, UBL4A, CACNB1, ZFP1, MEX3B, GGN, C16orf95, PPM1F, GSS, INSC, GALNT9, ARMC7, SHANK3, CWF19L1, ATP6V0C, XPOT, NIPA2, TCERG1L, LRRC28, HYOU1, PLA2G15, NEXMIF, SNN, AMFR, VAMP2, BTBD2, TP53I11, BMP4, RAB40A, UNKL, HCN4, C20orf203, PYGB, KLF16, SRRM4, EML1, C11orf68, VSTM2B, LSM14B, CA7, GAS6, KCND1, DDN, PDE1B, EIF2S3B, KNSTRN, PSD, GARIN5A, CDH13, COCH, RBBP9, GINS3, BMERB1, PIGQ, APBB1, KCNJ1, SLX4, ZCCHC3, TMEM117, KCNA1, ADAT1, STS, RUNDC3A, NETO1, KRT23, ZNF416, PABPC1L2B, DEAF1, TADA2A, C2CD2L, SLC2A3, BRMS1L, KBTBD6, ACOT8, BMAL2, ARHGAP28, GALR1, CACNG4, RNF113A, PARP6, SAMM50, CYP27B1, IPO7, PLPPR3, SLC39A9, CFAP20, MBD2, LRRC4C, SNPH, GIT1, LMTK3, BAHD1, TSPAN18, CARM1, TP53BP1, MUC6, MGRN1, HSD11B1L, MAPT, CCDC88C, TMUB2, NKRF, STRN3, BRCC3, HAS3
Column: elife-70779-fig8-data2.xlsx-Raw_enrichment_results-Unnamed_606
Caption: of the adjusted p-value of each term. See also Figure 8—source data 1 and **Figure 8—source data 2**  Enrichment results of the genes in the consensus module (colored ‘turquoise’)

Genes (278): NAGPA, TFE3, DBP, NTRK3, TINCR, VSTM2L, EPS8L2, R3HDM2, SLC1A6, ACOT4, USP51, ABR, STMN3, KIFBP, DACH1, CLCN7, CRK, ZSCAN1, CPNE7, TP53I11, CTR9, PABPC1L2A, USP12, PPP2R2D, CNFN, KRT17, CALM3, ABCG4, CENPN, B4GALNT1, KRAS, THY1, TRIM3, MANSC1, CBARP, SPINDOC, MGAT5B, ALDOC, MRTFB, NRXN2, SHANK1, DPYSL4, SUMO3, NEDD4L, ZNF540, PLCXD1, GPATCH1, SGSM2, RRAD, SYN1, WDR76, CIT, ASPDH, NRXN3, CSNK1G1, DEGS2, SCRT2, PGAM5, ARMC6, LRP3, SIRPA, C17orf107, LYSMD4, ZFP3, RAB40C, INSL3, MYO5B, CX3CL1, CELF6, NECAB2, NUDT21, KIF3B, KCTD13, NOMO3, SRSF6, MMP21, ASAH2B, PBX3, C19orf12, YPEL1, CD276, PSPN, SRC, VPS51, NUP50, CHTF8, CSNK2A1, SYTL2, KPNA3, CDKN3, RAE1, NOTUM, SLC6A4, KBTBD7, MAGEE1, DTX1, GAS7, MAP3K10, MPPE1, POLE, CTSF, RPS6KA6, RHOXF1, ORC6, GART, GNS, RAB40B, CACNA1C, NUMBL, API5, OTUB2, PDPK1, FSIP1, TSC22D3, CSRNP2, B4GALT6, MAZ, LINGO1, ZBTB7A, GOT2, RSPO4, NELL2, VPS11, PRDM11, KCNAB3, DACT3, RCCD1, TAFA2, TAOK3, RAB27B, KCNA5, METTL1, KIRREL3, ELK3, TUBB3, ALOX15, EID2B, RASGRP1, BBS4, CDKN2D, SLC66A2, BTBD2, PTRH2, EIF1AD, UBXN6, ZNF574, SGSM1, CUX2, ZBTB45, ZNF280B, AP4S1, SPC24, SEPTIN6, DMKN, FBXO31, RBM11, SLC12A5, TRAPPC2, TEKT5, TERF2, CAPN1, TP53TG3D, CACNA1G, YIPF2, RHEBL1, C1GALT1C1, METTL2A, MEIOC, STK24, SLC9A6, ACACA, NKRF, TRIP11, RAD51, HIF1AN, STRN3, TM6SF2, HOMER2, CORO2B, GPR12, SBK1, ZNF530, ATXN7L3B, ZNF430, RYR1, RPAP1, LRRC10B, SLC9A5, VAT1L, GSE1, AZU1, TENM1, TEDC2, KLHL42, FOXJ2, ZNF549, BCAS4, ZNF682, KBTBD3, SHROOM2, CCT8, GNG13, MOB2, PFAS, SS18L1, TXNDC11, GSG1L, LIPG, CELF5, ZNF219, BAHD1, ZSWIM3, EXOC6, CHAMP1, TBC1D30, CAMSAP3, C11orf58, FBXL15, ELK1, FAM110A, JPT1, PTPRM, GDI1, IL34, MPP1, SPRED3, RBP5, SLC25A17, RITA1, PTGR3, JSRP1, SEC23B, TLL2, TRAP1, RAB39B, PGS1, MMP24OS, TCEAL1, COQ6, TBCEL, SEPTIN5, TMSB4Y, CACNG1, SULT2B1, CORO6, ZNF93, TOLLIP, EFL1, DNMT3B, RUNDC3A, DIPK1B, STAC2, PLEKHD1, SEC23A, SPATC1L, SPRING1, LTK, CSTF2T, NLRP2, HINFP, RASL11A, SLC7A6, ATP9A, PPP1R1A, CBX4, NSF, PMM2, CMTM4, MIEF1, UBL4A, CHUK, KISS1R, SCN4B, NDN, XIAP, SYT1, DUSP14, NANP
Column: elife-70779-fig8-data2.xlsx-Raw_enrichment_results-Unnamed_607
Caption: of the adjusted p-value of each term. See also Figure 8—source data 1 and **Figure 8—source data 2**  Enrichment results of the genes in the consensus module (colored ‘turquoise’)

Paper: PMC9005191 (part 62 of 167)
